Paper: PMC11452211 (part 8 of 9)
Source: Rummagene, which extracts columns of genes from supplementary tables. Genes are given as human symbols even where the study used another organism, and not in the table's order.

Column: 41467_2024_52826_MOESM4_ESM.xlsx-S7-Unnamed_220
Genes (10): MAFF GADD45B CDKN1A TRIB1 JUNB NFKBIA IRF1 ID3 NFKBIZ ID2

Column: 41467_2024_52826_MOESM4_ESM.xlsx-S7-Unnamed_222
Genes (9): TAF1D OSER1 HSPA9 BTG1 GADD45B GADD45A UPP1 ATF4 RSRC2

Column: 41467_2024_52826_MOESM4_ESM.xlsx-S7-Unnamed_224
Genes (6): ATF4 SEL1L PDIA3 ERLEC1 TXNDC15 ISG20

Column: 41467_2024_52826_MOESM4_ESM.xlsx-S7-Unnamed_230
Genes (5): SESN3 PNRC1 DST NCOA7 SOX4

Column: 41467_2024_52826_MOESM4_ESM.xlsx-S7-Unnamed_232
Genes (6): TYMP PARP14 IFI44L TAP1 IFI44 ISG20

Column: 41467_2024_52826_MOESM4_ESM.xlsx-S7-Unnamed_237
Genes (12): KDM6B CSRNP1 FOSL2 TNFAIP3 MIDN MAFF CDKN1A BIRC3 ICAM1 NCOA7 TRIB1 PIM3

Column: 41467_2024_52826_MOESM4_ESM.xlsx-S7-Unnamed_243
Genes (10): PNRC1 TFDP2 SESN3 SOX4 BTG1 GOLGB1 DOCK10 ARHGEF7 MAP3K1 TRIO

Column: 41467_2024_52826_MOESM4_ESM.xlsx-S7-Unnamed_251
Genes (7): BMP2K ABCC4 CD84 ZMYND8 ATP6V0A2 CD82 SOX4

Column: 41467_2024_52826_MOESM4_ESM.xlsx-S7-Unnamed_254
Genes (14): CFLAR DST KMT2A BPTF TTC3 DDX5 PNISR PNRC1 IRF4 GOLGB1 CEP350 PRRC2C ATRX LUC7L3

Column: 41467_2024_52826_MOESM4_ESM.xlsx-S10-Data_S10_Comparison_of_mouse_scRNA-seq_clusters_C0-C23_with_cancer_hallmark_metaprograms_MP1-41_numbers
Genes (13): SUPT20H C12orf57 C6 C3 C2 C5 NUCLEOLIN TBL1XR1 PLAC8 BBS9 C9 C7 C4A

Column: 41467_2024_52826_MOESM4_ESM.xlsx-S11-Unnamed_68
Genes (46): CDK1 CENPF KIF23 BIRC5 DLGAP5 CKAP2 CDCA8 GTSE1 ASPM AURKA MKI67 STMN1 ZWINT CCNA2 TOP2A HMMR PLK1 KIF2C NUF2 CDC20 CKS2 PBK CENPA ECT2 CKS1B CCNB2 KIF20B ARL6IP1 CCNB1 MAD2L1 PRC1 AURKB NUSAP1 SMC4 PTTG1 HMGB2 KNSTRN UBE2S UBE2T TUBA1B TACC3 UBE2C CDCA3 CENPW TPX2 CENPE

Column: 41467_2024_52826_MOESM4_ESM.xlsx-S11-Unnamed_69
Genes (42): MCM6 ATAD2 RRM2 USP1 MCM3 MCM4 HMGB2 ZWINT CLSPN ORC6 TYMS MCM7 TK1 CENPM CDK1 DHFR CENPU MAD2L1 DUT PCNA DNMT1 GINS2 UBE2T CDC6 DNAJC9 RRM1 UHRF1 CDCA5 ASF1B RFC4 CHAF1A RAD51AP1 MCM5 HELLS RFC2 CDC45 PSMC3IP GMNN SLBP FEN1 CENPK MCM2

Column: 41467_2024_52826_MOESM4_ESM.xlsx-S11-Unnamed_70
Genes (41): YBX1 HMGB2 LSM4 MIF CKS1B SNRPF COX5A RANBP1 HSPE1 NAA38 SNRPB MCM7 SLC25A5 ANAPC11 HMGB1 UQCRQ ATP5MC3 SNRPD1 TPI1 SIVA1 ATP5MC1 STMN1 RAN HSPD1 TYMS TK1 DUT SRSF7 ANP32B SNRPD3 SLIRP ERH HMGN1 H2AZ1 HNRNPA2B1 PCNA TUBA1B NME1 H2AZ2 SUMO2 SNRPE

Column: 41467_2024_52826_MOESM4_ESM.xlsx-S11-Unnamed_71
Genes (26): NOP14 ARGLU1 BDP1 MT-ND6 BAZ1B RIF1 ASH1L AHCTF1 MSH6 PAXBP1 ATAD5 SMC1A H2AC20 ATAD2 SMCHD1 TRIP11 ROCK2 GOLGB1 H1-5 RANBP2 SUZ12 PCM1 NRDC KMT2A H1-4 SMARCA5

Column: 41467_2024_52826_MOESM4_ESM.xlsx-S11-Unnamed_72
Genes (6): CDKN1A DNAJA1 FOSB CITED2 HSPH1 EGR1

Column: 41467_2024_52826_MOESM4_ESM.xlsx-S11-Unnamed_73
Genes (5): FAM162A VIM S100A10 LDHA ENO1

Column: 41467_2024_52826_MOESM4_ESM.xlsx-S11-Unnamed_74
Genes (10): HSPA5 PSAT1 CCDC174 MTHFD2 RSRC2 HSPA9 SHMT2 PHGDH TAF1D ASNS

Column: 41467_2024_52826_MOESM4_ESM.xlsx-S11-Unnamed_75
Genes (33): HSPA5 TUBB4B CDC123 PCMT1 PSMB3 ILF2 PSME2 PSMA4 PSMB6 PSMC2 EIF3I SNRPB2 IMPDH2 PSMD13 CCT7 PSMC4 PRDX2 CCT5 PRMT1 CCNB1 EIF4A3 PSMA3 MRPL13 NDUFA9 PRDX1 RTCB SSBP1 POLR2G SSB CCT8 PDIA3 EIF4A1 ECH1

Column: 41467_2024_52826_MOESM4_ESM.xlsx-S11-Unnamed_76
Genes (19): MYDGF HSP90B1 LMAN2 RPN2 SDF2L1 MLEC KDELR2 PDIA3 HSPA5 CALR OSTC FKBP2 PRDX4 RRBP1 LMAN1 PPIB TMED9 MANF PDIA6

Column: 41467_2024_52826_MOESM4_ESM.xlsx-S11-Unnamed_77
Genes (12): PRDX4 TM9SF2 LMAN2 PDIA6 HSP90B1 PPIB EPRS1 RPN2 EPCAM PDIA3 DDOST HSPA5

Column: 41467_2024_52826_MOESM4_ESM.xlsx-S11-Unnamed_78
Genes (16): IMPDH2 PPP1R14B APEX1 LTA4H EIF4B MYC FBL EIF3M SRM NME1 MRPL45 EIF3D PAICS NOB1 CCNG1 RSL1D1

Column: 41467_2024_52826_MOESM4_ESM.xlsx-S11-Unnamed_80
Genes (7): CAVIN3 FLNA LGALS1 ITGAV EMP3 CDKN1A VIM

Column: 41467_2024_52826_MOESM4_ESM.xlsx-S11-Unnamed_81
Genes (17): PLP2 VIM S100A10 EMP3 CRIP1 S100A11 LMNA S100A4 STMN1 IFI27 EZR TAGLN2 S100A6 FLNA TUBA1A CRIP2 LGALS1

Column: 41467_2024_52826_MOESM4_ESM.xlsx-S11-Unnamed_83
Genes (6): VMP1 EGR1 LMNA VIM BCAT1 SLC4A7

Column: 41467_2024_52826_MOESM4_ESM.xlsx-S11-Unnamed_84
Genes (5): IFI27 PSMB9 STAT1 LAP3 BST2

Column: 41467_2024_52826_MOESM4_ESM.xlsx-S11-Unnamed_85
Genes (5): S100A10 PMP22 LGALS1 TUBA1A CALM2

Column: 41467_2024_52826_MOESM4_ESM.xlsx-S11-Unnamed_87
Genes (43): ENO1 NOP56 NUCLEOLIN MRPL12 RUVBL1 EIF5A NOP58 TOMM40 SRM LDHA NOLC1 PRMT1 PA2G4 HSPD1 TIMM13 NME1 CYCS HSPE1 FABP5 CCT5 NIFK PAICS FKBP4 MRTO4 PNO1 MYC C1QBP NHP2 GNL3 SNRPD1 CCT2 DCTPP1 NOP16 EBNA1BP2 DKC1 ATP5MC1 GPATCH4 ODC1 PPA1 SLIRP RAN DDX21 RANBP1

Column: 41467_2024_52826_MOESM4_ESM.xlsx-S11-Unnamed_88
Genes (30): NME1 ATP5MK PSMB3 PET100 COX7B NDUFC1 APRT ROMO1 TIMM8B SLIRP NHP2 NDUFS5 PFDN2 NDUFA1 NEDD8 TMEM258 NDUFA12 NDUFB8 ATP5F1E UQCR10 ATP5MF NDUFB2 NDUFA7 COA3 LGALS1 SNRPD2 NDUFS6 SNRPF ATP5MC1 NDUFAB1

Column: 41467_2024_52826_MOESM4_ESM.xlsx-S11-Unnamed_90
Genes (6): DYNLT2B MLF1 CAPSL IFT57 CRIP1 TUBA1A

Column: 41467_2024_52826_MOESM4_ESM.xlsx-S11-Unnamed_97
Genes (11): CAST MYC S100A6 EPCAM MPC2 TFRC CASP3 REXO2 LMNA PRDX2 TMEM14C

Column: 41467_2024_52826_MOESM4_ESM.xlsx-S11-Unnamed_98
Genes (7): PKM LGALS1 DAD1 TPM4 LAT FERMT3 CCND3

Column: 41467_2024_52826_MOESM4_ESM.xlsx-S11-Unnamed_99
Genes (5): SPINK2 CST7 SRGN GLIPR1 BST2

Column: 41467_2024_52826_MOESM4_ESM.xlsx-S11-Unnamed_102
Genes (9): TUBA1A EMP3 PLP2 RSL24D1 FKBP5 MT3 PMP22 LGALS1 S100A6

Column: 41467_2024_52826_MOESM4_ESM.xlsx-S11-Unnamed_104
Genes (21): NUCLEOLIN ZBTB38 MT-ND6 EIF5B EPRS1 MLEC ANKRD12 TTC3 PNISR CFLAR LUC7L3 PRRC2C RRBP1 UBXN4 EIF3A DDX24 BPTF KMT2A ATRX GOLGB1 IRF4

Column: 41467_2024_52826_MOESM4_ESM.xlsx-S11-Unnamed_105
Genes (5): PTTG1 CKS2 HMGB2 ARL6IP1 CENPA

Column: 41467_2024_52826_MOESM4_ESM.xlsx-S11-Unnamed_106
Genes (5): DUT HMGB2 DNAJC9 MCM6 MCM3

Column: 41467_2024_52826_MOESM4_ESM.xlsx-S11-Unnamed_107
Genes (18): ATP5MC3 HSPD1 LSM4 SNRPD1 MIF RANBP1 ATP5MC1 HMGB2 RAN UQCRQ ANP32B DUT TPI1 SLIRP ERH NME1 SNRPF H2AZ1

Column: 41467_2024_52826_MOESM4_ESM.xlsx-S11-Unnamed_108
Genes (16): SMCHD1 TRIP11 RIF1 SMARCA5 GOLGB1 RANBP2 PHF3 PAXBP1 KMT2A MT-ND6 NRDC ARGLU1 MACF1 BAZ1B SUZ12 SPAG9

Column: 41467_2024_52826_MOESM4_ESM.xlsx-S11-Unnamed_109
Genes (6): DDIT4 HSPH1 CITED2 CDKN1A FOSB DNAJA1

Column: 41467_2024_52826_MOESM4_ESM.xlsx-S11-Unnamed_110
Genes (5): S100A10 VIM DDIT4 FAM162A LDHA

Column: 41467_2024_52826_MOESM4_ESM.xlsx-S11-Unnamed_112
Genes (11): SSB PSME2 PRDX2 IMPDH2 PSMA3 PDIA3 PSMA4 PRDX1 CCT8 RTCB ECH1

Column: 41467_2024_52826_MOESM4_ESM.xlsx-S11-Unnamed_113
Genes (9): MLEC OSTC PPIB MYDGF TMED9 HSP90B1 CALR RRBP1 PDIA3

Column: 41467_2024_52826_MOESM4_ESM.xlsx-S11-Unnamed_114
Genes (6): EPRS1 PDIA3 EPCAM HSP90B1 PPIB OS9

Column: 41467_2024_52826_MOESM4_ESM.xlsx-S11-Unnamed_115
Genes (5): PPP1R14B IMPDH2 CCNG1 RSL1D1 NME1

Column: 41467_2024_52826_MOESM4_ESM.xlsx-S11-Unnamed_117
Genes (7): FLNA ITGAV ITGB1 EMP3 CDKN1A LGALS1 VIM

Column: 41467_2024_52826_MOESM4_ESM.xlsx-S11-Unnamed_118
Genes (16): S100A6 EZR LMNA S100A11 TAGLN2 CRIP2 TUBA1A S100A4 VIM EMP3 S100A10 FLNA IFI27 HSPB1 LGALS1 CRIP1

Column: 41467_2024_52826_MOESM4_ESM.xlsx-S11-Unnamed_119
Genes (7): LMNA CLIC4 VMP1 BCAT1 SLC4A7 CAMK2D VIM

Column: 41467_2024_52826_MOESM4_ESM.xlsx-S11-Unnamed_122
Genes (17): LDHA DDX21 NHP2 RANBP1 ATP5MC1 NME1 CCT2 GNL3 ODC1 NIFK PPA1 NOP58 SLIRP HSPD1 RAN SNRPD1 NUCLEOLIN

Column: 41467_2024_52826_MOESM4_ESM.xlsx-S11-Unnamed_123
Genes (17): UQCR10 ATP5MC1 NDUFS6 NME1 NHP2 LGALS1 APRT NDUFS5 COX7B NDUFAB1 NDUFC1 COA3 SLIRP TMEM258 ATP5MK SNRPF NDUFA12

Column: 41467_2024_52826_MOESM4_ESM.xlsx-S11-Unnamed_131
Genes (10): CASP3 LMNA EPCAM TMEM14C REXO2 PRDX2 S100A6 TFRC MPC2 CAST

Column: 41467_2024_52826_MOESM4_ESM.xlsx-S11-Unnamed_132
Genes (7): PKM DAD1 LGALS1 FERMT3 CCND3 FYB1 LAT

Column: 41467_2024_52826_MOESM4_ESM.xlsx-S11-Unnamed_133
Genes (5): ITM2C GLIPR1 BST2 CST7 SRGN

Column: 41467_2024_52826_MOESM4_ESM.xlsx-S11-Unnamed_136
Genes (8): MT3 PMP22 FKBP5 LGALS1 TUBA1A EMP3 S100A6 DDIT4

Column: 41467_2024_52826_MOESM4_ESM.xlsx-S11-Unnamed_138
Genes (20): ZBTB38 ANKRD12 IRF4 NUCLEOLIN MLEC EIF3A TTC3 LUC7L3 EPRS1 GOLGB1 PNISR KMT2A CFLAR RRBP1 DDX24 ATRX MT-ND6 UTRN PRRC2C EIF5B

Column: 41467_2024_52826_MOESM4_ESM.xlsx-S11-Unnamed_162
Genes (24): SNRPE TUBA1B HMGN2 NME1 SUMO2 UQCRQ SNRPG SNRPF RANBP1 MIF RAN ERH HMGN1 SLC25A5 SNRPD3 SNRPD1 LSM4 HSPD1 HSPE1 YBX1 ANP32B SNRPB COX5A ATP5MC1

Column: 41467_2024_52826_MOESM4_ESM.xlsx-S11-Unnamed_165
Genes (13): IMPDH2 PRDX1 PSME2 CCT8 CCT7 PSMA4 HSPA5 EIF4A1 PSMB6 PGK1 EIF3I PRMT1 CCT5

Column: 41467_2024_52826_MOESM4_ESM.xlsx-S11-Unnamed_166
Genes (6): SDF2L1 MANF PDIA6 CALR PDIA4 HSPA5

Column: 41467_2024_52826_MOESM4_ESM.xlsx-S11-Unnamed_168
Genes (10): MYC SRM RSL1D1 TKT EIF3D IMPDH2 NME1 FBL APEX1 AHCY

Column: 41467_2024_52826_MOESM4_ESM.xlsx-S11-Unnamed_173
Genes (39): NOLC1 SNRPD1 RAN MRTO4 NUCLEOLIN DCTPP1 GNL3 TIMM13 NME1 PHB1 NHP2 PA2G4 PPA1 LDHA EBNA1BP2 C1QBP HSPD1 TOMM40 NOP58 NOP56 CCT2 CCT5 PRMT1 ATP5MC1 GPATCH4 BZW2 CYCS NOP16 PNO1 DKC1 FKBP4 RANBP1 RUVBL1 MYC DDX21 MRPL12 EIF5A SRM HSPE1

Column: 41467_2024_52826_MOESM4_ESM.xlsx-S11-Unnamed_174
Genes (11): ATP5MC1 LSM7 NDUFA12 SNRPF NOP10 SNRPG NHP2 PFDN2 NME1 UQCR10 SNRPD2

Column: 41467_2024_52826_MOESM4_ESM.xlsx-S11-Unnamed_182
Genes (6): PDIA4 HNRNPU EPRS1 MEF2C NUCLEOLIN EIF5B

Column: 41467_2024_52826_MOESM4_ESM.xlsx-S11-Unnamed_183
Genes (15): CDCA8 ARL6IP1 HMMR CKS2 HMGB2 CCNB2 NUSAP1 CDK1 STMN1 BIRC5 UBE2C CENPA TUBA1B CKS1B TOP2A

Column: 41467_2024_52826_MOESM4_ESM.xlsx-S11-Unnamed_184
Genes (13): RRM2 RRM1 DUT MCM3 GMNN HMGB2 TYMS CDK1 UHRF1 TK1 HELLS MCM5 MCM7

Column: 41467_2024_52826_MOESM4_ESM.xlsx-S11-Unnamed_185
Genes (26): SNRPD3 TK1 ERH TPI1 MIF SNRPD1 H2AZ1 ATP5MC3 HNRNPA2B1 HSPE1 CKS1B COX5A DUT TUBA1B HMGB2 HSPD1 ANP32B STMN1 RANBP1 NME1 SNRPF RAN SNRPE TYMS SLIRP MCM7

Column: 41467_2024_52826_MOESM4_ESM.xlsx-S11-Unnamed_190
Genes (6): PRDX2 PRDX1 IMPDH2 PSME2 CCT8 SSB

Column: 41467_2024_52826_MOESM4_ESM.xlsx-S11-Unnamed_195
Genes (10): LMNA S100A4 CRIP1 S100A10 VIM S100A11 STMN1 S100A6 IFI27 LGALS1

Column: 41467_2024_52826_MOESM4_ESM.xlsx-S11-Unnamed_199
Genes (21): NOLC1 LDHA SLIRP RANBP1 NOP58 CCT2 PPA1 PA2G4 C1QBP ODC1 RAN NIFK HSPE1 RUVBL1 NHP2 SNRPD1 HSPD1 NME1 GNL3 NUCLEOLIN DKC1

Column: 41467_2024_52826_MOESM4_ESM.xlsx-S11-Unnamed_200
Genes (11): SNRPF NME1 LGALS1 SLIRP NDUFS6 NDUFS5 NHP2 UQCR10 ATP5MK NDUFAB1 APRT

Column: 41467_2024_52826_MOESM4_ESM.xlsx-S11-Unnamed_206
Genes (6): CASP3 S100A6 TFRC EPCAM PRDX2 LMNA

Column: 41467_2024_52826_MOESM4_ESM.xlsx-S11-Unnamed_214
Genes (7): GADD45B IRF1 KLF6 DUSP1 PPP1R15A FOSB ID2

Column: 41467_2024_52826_MOESM4_ESM.xlsx-S11-Unnamed_220
Genes (5): S100A10 ANXA2 KLF6 LGALS1 IFI27

Column: 41467_2024_52826_MOESM4_ESM.xlsx-S11-Unnamed_234
Genes (5): BIN2 LAT LGALS1 PIM1 FYB1

Column: 41467_2024_52826_MOESM4_ESM.xlsx-S11-Unnamed_235
Genes (5): HOPX KLF6 ZFP36L2 CST7 ITM2C

Column: 41467_2024_52826_MOESM4_ESM.xlsx-S11-Unnamed_244
Genes (26): NFKBIA ID2 IER3 NFKBIZ IRF1 GADD45B FOS ID1 KLF6 IER2 TRIB1 ZFP36 EGR1 SAT1 MCL1 JUN TOB1 PPP1R15A BTG2 RHOB SOCS3 FOSB DUSP1 CCNL1 JUNB CXCL2

Column: 41467_2024_52826_MOESM4_ESM.xlsx-S11-Unnamed_246
Genes (9): CEBPB BTG1 GADD45B GADD45A MAP1LC3B PPP1R15A UPP1 TXNIP XBP1

Column: 41467_2024_52826_MOESM4_ESM.xlsx-S11-Unnamed_253
Genes (11): S100A6 KLF6 MYADM PLP2 LGALS3 FLNA RAB11FIP1 ISG15 S100A11 ANXA1 ANXA2

Column: 41467_2024_52826_MOESM4_ESM.xlsx-S11-Unnamed_254
Genes (9): IFIT3 TXNIP SDCBP FTH1 SOCS3 EGR1 PNRC1 NINJ1 IFITM1

Column: 41467_2024_52826_MOESM4_ESM.xlsx-S11-Unnamed_255
Genes (12): ANXA1 ACTN1 GNG12 ANXA2 VMP1 IL1RAP LYST CD44 GADD45A EGR1 NAMPT ZYX

Column: 41467_2024_52826_MOESM4_ESM.xlsx-S11-Unnamed_256
Genes (11): IFITM3 STAT1 ISG20 IFIT1 IFITM1 PLSCR1 PARP14 IFIT3 GBP2 ISG15 IFIT2

Column: 41467_2024_52826_MOESM4_ESM.xlsx-S11-Unnamed_257
Genes (7): CD9 IFITM3 C3 ISG15 IFITM2 ANXA1 CTSD

Column: 41467_2024_52826_MOESM4_ESM.xlsx-S11-Unnamed_258
Genes (8): TACSTD2 FABP5 S100A8 IL1RN SLPI ANXA1 S100A9 LCN2

Column: 41467_2024_52826_MOESM4_ESM.xlsx-S11-Unnamed_261
Genes (14): TNFAIP3 NAMPT CSRNP1 MIDN PIM1 CXCL2 IER3 PLAUR KDM6B TRIB1 MYADM ANXA1 FOSL2 BIRC3

Column: 41467_2024_52826_MOESM4_ESM.xlsx-S11-Unnamed_262
Genes (5): CXCL2 SLPI LCN2 C3 S100A9

Column: 41467_2024_52826_MOESM4_ESM.xlsx-S11-Unnamed_267
Genes (9): PNRC1 UBE2H CHD7 BTG1 BAZ2B KDM5B BTG2 TXNIP KLHL24

Column: 41467_2024_52826_MOESM4_ESM.xlsx-S11-Unnamed_269
Genes (5): S100A9 C3 FABP5 LRRK2 SLPI

Column: 41467_2024_52826_MOESM4_ESM.xlsx-S11-Unnamed_270
Genes (6): ISG20 TIMP2 LGALS3 SNX10 LYST MXI1

Column: 41467_2024_52826_MOESM4_ESM.xlsx-S11-Unnamed_272
Genes (14): PBX1 PLEK ACTN1 RAP1B MAX FYB1 CCND3 GSN BIN2 PKM FCER1G VASP PIM1 CD9

Column: 41467_2024_52826_MOESM4_ESM.xlsx-S11-Unnamed_273
Genes (11): RAB32 PLAC8 MGST1 CD44 KLF6 ZFP36L2 MBOAT7 CSF3R SELL SRGN FOS

Column: 41467_2024_52826_MOESM4_ESM.xlsx-S11-Unnamed_275
Genes (8): CD84 ZEB2 PLEK NFE2 PBX1 PLIN2 IL1B SLC40A1

Column: 41467_2024_52826_MOESM4_ESM.xlsx-S11-Unnamed_277
Genes (8): IER2 CEBPB ANXA1 SMIM3 TGFBI ID1 PLP2 S100A6

Column: 41467_2024_52826_MOESM4_ESM.xlsx-S11-Unnamed_278
Genes (12): PLAUR RAB11FIP1 TIMP2 ISG15 ISG20 ANXA1 SLC16A3 SLC2A1 IL1RN SLPI KLF2 LCN2

Column: 41467_2024_52826_MOESM4_ESM.xlsx-S11-Unnamed_279
Genes (5): PNISR KMT2C FNDC3B CFLAR PNRC1

Column: 41467_2024_52826_MOESM4_ESM.xlsx-S11-Unnamed_281
Genes (7): HERPUD1 SAT1 KLF4 DUSP1 PMAIP1 ATF3 ID2

Column: 41467_2024_52826_MOESM4_ESM.xlsx-S11-Unnamed_286
Genes (9): ITM2B LGALS3BP ATP6AP2 LAMP1 PSAP CTSA CTSL APP GRN

Column: 41467_2024_52826_MOESM4_ESM.xlsx-S11-Unnamed_290
Genes (6): ISG15 ANXA3 S100A4 LGALS3 CKB TMSB4X

Column: 41467_2024_52826_MOESM4_ESM.xlsx-S11-Unnamed_291
Genes (6): SDCBP SELENOP NINJ1 FTH1 GLUL CD74

Column: 41467_2024_52826_MOESM4_ESM.xlsx-S11-Unnamed_293
Genes (7): PSMB9 CD74 STAT1 IFITM3 GBP2 BST2 ISG15

Column: 41467_2024_52826_MOESM4_ESM.xlsx-S11-Unnamed_294
Genes (11): ISG15 CD9 CD74 SELENOP C3 TMEM176B IFITM3 TMEM176A IFITM2 CTSD LGALS3BP

Column: 41467_2024_52826_MOESM4_ESM.xlsx-S11-Unnamed_301
Genes (8): APOE RASSF4 GATM CD9 CST3 PLTP ITM2C IFITM3

Column: 41467_2024_52826_MOESM4_ESM.xlsx-S11-Unnamed_307
Genes (5): AVPI1 LGALS3 ASAH1 APOE SNX10

Column: 41467_2024_52826_MOESM4_ESM.xlsx-S11-Unnamed_308
Genes (5): FCGRT APOE CSF2RB TMEM14C PLIN2

Column: 41467_2024_52826_MOESM4_ESM.xlsx-S11-Unnamed_309
Genes (8): ACTN1 CKB FYB1 GSN FCER1G PLEK CD9 TMSB4X

Column: 41467_2024_52826_MOESM4_ESM.xlsx-S11-Unnamed_310
Genes (5): ITM2C CD74 BST2 CD44 VAMP5

Column: 41467_2024_52826_MOESM4_ESM.xlsx-S11-Unnamed_312
Genes (6): IL1B ZEB2 SLC40A1 PLIN2 PLEK BMP2K

Column: 41467_2024_52826_MOESM4_ESM.xlsx-S11-Unnamed_313
Genes (5): CKB TGFBI GLUL VCAM1 KLF4

Column: 41467_2024_52826_MOESM4_ESM.xlsx-S11-Unnamed_316
Genes (41): HMGB2 CDCA3 CDK1 CENPA CENPE CCNA2 KIF20B BIRC5 NUSAP1 MAD2L1 SMC4 CDKN3 KIF23 MKI67 PBK CCNB2 UBE2C TACC3 PLK1 AURKB UBE2S NUF2 CCNB1 AURKA TPX2 KNSTRN TUBA1B KIF2C DLGAP5 STMN1 ASPM HMMR PRC1 CKS1B TOP2A CENPF CKS2 ECT2 CDC20 CDCA8 CENPW

Column: 41467_2024_52826_MOESM4_ESM.xlsx-S11-Unnamed_317
Genes (31): FEN1 CHAF1A PCNA UHRF1 GMNN ASF1B CLSPN HMGB2 MCM4 MCM5 RAD51AP1 MCM3 USP1 CDC6 RRM2 SLBP TK1 MCM7 DUT MCM6 ATAD2 ORC6 TYMS HELLS CDC45 CDK1 MAD2L1 MCM2 DNMT1 CDCA5 RRM1

Column: 41467_2024_52826_MOESM4_ESM.xlsx-S11-Unnamed_318
Genes (18): HMGN2 TPI1 CKS1B HMGB2 HNRNPA2B1 ANP32B TUBA1B HMGB1 SIVA1 MCM7 H2AZ1 SNRPD1 DUT TK1 STMN1 TYMS PCNA H2AZ2

Column: 41467_2024_52826_MOESM4_ESM.xlsx-S11-Unnamed_319
Genes (20): RIF1 ATAD5 CLINT1 SMARCA5 SLK GOLIM4 BAZ1B CEP350 H2AC20 ARGLU1 H1-5 SMC1A ROCK2 SUZ12 H1-4 SENP6 SYNE2 ATAD2 H1-2 SETD2

Column: 41467_2024_52826_MOESM4_ESM.xlsx-S11-Unnamed_320
Genes (18): IER2 JUN ID1 IER3 CITED2 ZFP36 KLF6 DUSP1 CCNL1 TRIB1 RHOB EGR1 ID2 FOSB NFKBIZ CXCL2 FOS SAT1

Column: 41467_2024_52826_MOESM4_ESM.xlsx-S11-Unnamed_321
Genes (7): ENO1 VIM HK2 GBE1 WSB1 VEGFA LGALS3

Column: 41467_2024_52826_MOESM4_ESM.xlsx-S11-Unnamed_322
Genes (6): CEBPB ATF4 OSER1 HSPA5 XBP1 GADD45A

Column: 41467_2024_52826_MOESM4_ESM.xlsx-S11-Unnamed_323
Genes (6): ILF2 HSPA5 ANXA1 CCNB1 TUBB4B GSTO1

Column: 41467_2024_52826_MOESM4_ESM.xlsx-S11-Unnamed_324
Genes (6): HSPA5 KDELR2 FKBP2 MLEC CKAP4 ATF4

Column: 41467_2024_52826_MOESM4_ESM.xlsx-S11-Unnamed_325
Genes (6): HSPA5 GRN LAMP2 APP ATP6AP2 APMAP

Column: 41467_2024_52826_MOESM4_ESM.xlsx-S11-Unnamed_328
Genes (5): PLAUR VIM INHBA FLNA ANXA3

Column: 41467_2024_52826_MOESM4_ESM.xlsx-S11-Unnamed_329
Genes (12): VIM FLNA LGALS3 ANXA3 TAGLN2 PLP2 KLF6 STMN1 ANXA1 IFI27 S100A11 ANXA2

Column: 41467_2024_52826_MOESM4_ESM.xlsx-S11-Unnamed_331; 41467_2024_52826_MOESM4_ESM.xlsx-S11-Unnamed_372
Genes (11): ANXA2 VCL GADD45A LYST GNG12 EGR1 VIM ANXA1 CD44 ZYX ACTN1

Column: 41467_2024_52826_MOESM4_ESM.xlsx-S11-Unnamed_333
Genes (6): CD9 IFITM3 IFITM2 ANXA1 CTSD C3

Column: 41467_2024_52826_MOESM4_ESM.xlsx-S11-Unnamed_334
Genes (5): S100A8 S100A9 LCN2 ANXA1 TACSTD2

Column: 41467_2024_52826_MOESM4_ESM.xlsx-S11-Unnamed_337
Genes (7): ANXA1 PHLDA1 PLAUR PIM1 TRIB1 CXCL2 IER3

Column: 41467_2024_52826_MOESM4_ESM.xlsx-S11-Unnamed_338
Genes (5): S100A9 CXCL2 C3 LCN2 LTF

Column: 41467_2024_52826_MOESM4_ESM.xlsx-S11-Unnamed_340
Genes (7): VIM ID1 CD9 GATM IFITM3 RAMP1 ZFP36

Column: 41467_2024_52826_MOESM4_ESM.xlsx-S11-Unnamed_349
Genes (12): CD9 RGS18 GSN VCL CCND3 PBX1 PIM1 PKM LIMS1 FLI1 FCER1G ACTN1

Column: 41467_2024_52826_MOESM4_ESM.xlsx-S11-Unnamed_350
Genes (13): MPO ELANE KLF6 PRSS57 CTSG FOS CD44 PRTN3 VAMP5 MS4A3 CSF3R MGST1 PLAC8

Column: 41467_2024_52826_MOESM4_ESM.xlsx-S11-Unnamed_352
Genes (7): NFE2 SLC40A1 PLIN2 MPP1 PBX1 PDZD8 RGS18

Column: 41467_2024_52826_MOESM4_ESM.xlsx-S11-Unnamed_354
Genes (5): CEBPB ANXA1 IER2 PLP2 ID1

Column: 41467_2024_52826_MOESM4_ESM.xlsx-S11-Unnamed_356
Genes (8): MLEC HIPK2 ATRX ANKRD12 CEP350 PNISR KMT2C EIF3A

Column: 41467_2024_52826_MOESM4_ESM.xlsx-S11-Unnamed_360
Genes (6): SYNE2 CLINT1 GOLIM4 H1-2 SLK CEP350

Column: 41467_2024_52826_MOESM4_ESM.xlsx-S11-Unnamed_361
Genes (23): EGR1 ID2 JUN TOB1 FOS TRIB1 BTG2 CITED2 IER3 CXCL2 SAT1 SERTAD1 DUSP1 CCNL1 ZFP36 NFKBIZ JUNB MCL1 KLF6 IER2 NFKBIA FOSB RHOB

Column: 41467_2024_52826_MOESM4_ESM.xlsx-S11-Unnamed_362
Genes (5): LGALS3 VIM WSB1 ENO1 SLC16A3

Column: 41467_2024_52826_MOESM4_ESM.xlsx-S11-Unnamed_363
Genes (5): ATF4 CEBPB GADD45A UPP1 MAP1LC3B

Column: 41467_2024_52826_MOESM4_ESM.xlsx-S11-Unnamed_369
Genes (7): TGFBI PLAUR FLNA PDLIM7 ANXA3 VIM INHBA

Column: 41467_2024_52826_MOESM4_ESM.xlsx-S11-Unnamed_370
Genes (13): ANXA2 LGALS3 VIM KLF6 IFI27 ANXA3 S100A11 S100A6 RAB11FIP1 PLP2 ANXA1 ISG15 FLNA

Column: 41467_2024_52826_MOESM4_ESM.xlsx-S11-Unnamed_373
Genes (6): IFITM3 IFITM1 ISG15 PLSCR1 IFIT1 IFI27

Column: 41467_2024_52826_MOESM4_ESM.xlsx-S11-Unnamed_374
Genes (8): IFITM2 IFITM3 CTSD CD9 ARPC1B ISG15 ANXA1 C3

Column: 41467_2024_52826_MOESM4_ESM.xlsx-S11-Unnamed_375
Genes (6): S100A8 ANXA1 TACSTD2 S100A9 SLPI LCN2

Column: 41467_2024_52826_MOESM4_ESM.xlsx-S11-Unnamed_378
Genes (12): CXCL2 ANXA1 PLAUR MIDN PHLDA1 PIM1 TRIB1 BIRC3 FOSL2 IER3 TNFAIP3 KDM6B

Column: 41467_2024_52826_MOESM4_ESM.xlsx-S11-Unnamed_379
Genes (6): CXCL2 SLPI C3 LTF S100A9 LCN2

Column: 41467_2024_52826_MOESM4_ESM.xlsx-S11-Unnamed_380
Genes (5): SCRG1 ZFP36 IFITM3 VIM CD9

Column: 41467_2024_52826_MOESM4_ESM.xlsx-S11-Unnamed_383
Genes (5): BTG2 CHD7 KDM5B UBE2H BAZ2B

Column: 41467_2024_52826_MOESM4_ESM.xlsx-S11-Unnamed_385
Genes (5): C3 MID1IP1 S100A9 SLPI LRRK2

Column: 41467_2024_52826_MOESM4_ESM.xlsx-S11-Unnamed_386
Genes (6): LYST LGALS3 MXI1 SNX10 WIPI1 TIMP2

Column: 41467_2024_52826_MOESM4_ESM.xlsx-S11-Unnamed_387
Genes (6): CSF2RB MPC2 CAST PLIN2 SLC25A37 S100A6

Column: 41467_2024_52826_MOESM4_ESM.xlsx-S11-Unnamed_388
Genes (17): VASP CD9 FCER1G BIN2 VCL PIM1 LIMS1 RAP1B PKM MAX PBX1 RGS18 ACTN1 PLEK GSN CCND3 FYB1

Column: 41467_2024_52826_MOESM4_ESM.xlsx-S11-Unnamed_389
Genes (7): FOS CSF3R KLF6 VAMP5 CD44 MBOAT7 MGST1

Column: 41467_2024_52826_MOESM4_ESM.xlsx-S11-Unnamed_391
Genes (8): PLIN2 PLEK MPP1 PDZD8 PBX1 SLC40A1 NFE2 RGS18

Column: 41467_2024_52826_MOESM4_ESM.xlsx-S11-Unnamed_393
Genes (7): ANXA1 SMIM3 PLP2 CEBPB IER2 TGFBI S100A6

Column: 41467_2024_52826_MOESM4_ESM.xlsx-S11-Unnamed_394
Genes (10): ISG15 SLPI PLAUR RAB11FIP1 TIMP2 CEACAM1 SLC16A3 LCN2 ANXA1 KLF2

Column: 41467_2024_52826_MOESM4_ESM.xlsx-S11-Unnamed_395
Genes (6): KMT2C CEP350 HIPK2 CFLAR ANKRD12 PNISR

Column: 41467_2024_52826_MOESM4_ESM.xlsx-S11-Unnamed_396
Genes (6): CENPE KIF20B ASPM CENPF TOP2A MKI67

Column: 41467_2024_52826_MOESM4_ESM.xlsx-S11-Unnamed_398
Genes (22): ASH1L CEP350 TRIP11 ATAD2 GOLGA4 H1-5 SETD2 RANBP2 AHCTF1 RIF1 MT-ND6 TASOR2 PAXBP1 BDP1 MACF1 BAZ1B ARGLU1 KMT2A SPAG9 GOLGB1 SMCHD1 ATAD5

Column: 41467_2024_52826_MOESM4_ESM.xlsx-S11-Unnamed_399
Genes (8): FOSB PPP1R15A HSPH1 KLF6 CCNL1 JUN EGR1 CDKN1A

Column: 41467_2024_52826_MOESM4_ESM.xlsx-S11-Unnamed_406
Genes (5): KLF6 LMNA S100A4 S100A6 LGALS1

Column: 41467_2024_52826_MOESM4_ESM.xlsx-S11-Unnamed_415
Genes (5): REV3L PEAK1 GOLGB1 TANC2 HIP1

Column: 41467_2024_52826_MOESM4_ESM.xlsx-S11-Unnamed_416
Genes (5): CASP3 S100A6 LMNA TFRC EPCAM

Column: 41467_2024_52826_MOESM4_ESM.xlsx-S11-Unnamed_423
Genes (19): AKAP9 GOLGA4 UTRN GOLGB1 PNISR MT-ND6 PRRC2C BPTF RRBP1 EIF3A ATRX TTC3 SON IRF4 ZBTB38 ANKRD12 CEP350 KMT2C KMT2A

Column: 41467_2024_52826_MOESM4_ESM.xlsx-S11-Unnamed_426
Genes (8): H2AZ1 HMGB2 SLC25A5 SIVA1 UQCRQ TPI1 COX5A SLIRP

Column: 41467_2024_52826_MOESM4_ESM.xlsx-S11-Unnamed_427
Genes (5): SLK CLINT1 H1-2 CEP350 SPAG9

Column: 41467_2024_52826_MOESM4_ESM.xlsx-S11-Unnamed_428
Genes (31): DUSP1 IER3 ID2 GADD45B HSPA1A PPP1R15A MCL1 KLF6 KLF4 SOCS3 IER2 JUNB FOSB CDKN1A SAT1 NFKBIZ KLF10 FOS NFKBIA ATF3 TRIB1 CITED2 RHOB JUN ZFP36 CXCL2 IRF1 NR4A1 CCNL1 ID1 PMAIP1

Column: 41467_2024_52826_MOESM4_ESM.xlsx-S11-Unnamed_429
Genes (11): LGALS3 WSB1 PFKP ENO1 NDRG1 SLC16A3 HK2 VIM P4HA1 ALDOA BNIP3L

Column: 41467_2024_52826_MOESM4_ESM.xlsx-S11-Unnamed_430
Genes (11): MAP1LC3B CEBPG ARF4 HSPA5 PPP1R15A NUPR1 GADD45B XBP1 CEBPB ATF4 ATF3

Column: 41467_2024_52826_MOESM4_ESM.xlsx-S11-Unnamed_431
Genes (8): HSPA5 SPCS2 PRDX1 LAPTM4A PDIA3 PRDX2 ANXA1 GSTO1

Column: 41467_2024_52826_MOESM4_ESM.xlsx-S11-Unnamed_432
Genes (27): KDELR2 LAPTM4A CKAP4 LMAN2 SDF2L1 PPIB PDIA6 CALR DNAJC3 RPN2 SLC35B1 RRBP1 ARF4 SEC61G PDIA3 MANF HSPA5 FKBP2 CDK2AP2 SEL1L DNAJB11 ATF4 MYDGF SEC63 HSP90B1 TMED9 OSTC

Column: 41467_2024_52826_MOESM4_ESM.xlsx-S11-Unnamed_433
Genes (26): PDIA6 OS9 ATP6AP2 DDOST HSP90B1 CTSL PPIB LGALS3BP GGH PSAP CTSA TMEM59 LAMP2 LAMP1 LRPAP1 ITM2B GRN LAPTM4A LMAN2 PDIA3 APLP2 HSPA5 ATP6AP1 APP RPN2 HEXB

Column: 41467_2024_52826_MOESM4_ESM.xlsx-S11-Unnamed_436
Genes (10): ITGB1 THBS1 EMP3 PLAUR FN1 VIM CDKN1A LGALS1 FLNA TGFBI

Column: 41467_2024_52826_MOESM4_ESM.xlsx-S11-Unnamed_437
Genes (14): S100A4 S100A11 LGALS1 EMP3 ANXA2 ISG15 MYADM VIM CRIP1 S100A6 LGALS3 KLF6 FLNA ANXA1

Column: 41467_2024_52826_MOESM4_ESM.xlsx-S11-Unnamed_438
Genes (8): SDCBP SELENOP SOCS3 HOPX CCL2 NINJ1 GLUL IFITM1

Column: 41467_2024_52826_MOESM4_ESM.xlsx-S11-Unnamed_439
Genes (10): CD44 ZYX VIM NAMPT VMP1 GNG12 CAMK2D ANXA2 ANXA1 VCL

Column: 41467_2024_52826_MOESM4_ESM.xlsx-S11-Unnamed_440
Genes (9): STAT1 PARP14 IFITM3 TAP1 SOD2 GBP2 ISG15 BST2 IFITM1

Column: 41467_2024_52826_MOESM4_ESM.xlsx-S11-Unnamed_441
Genes (13): SELENOP TMEM176A ARPC1B TMEM176B ISG15 IFITM3 C3 ANXA1 IFITM2 CTSD LGALS1 DHRS3 LGALS3BP

Column: 41467_2024_52826_MOESM4_ESM.xlsx-S11-Unnamed_442
Genes (5): S100A9 LCN2 ANXA1 S100A8 SLPI

Column: 41467_2024_52826_MOESM4_ESM.xlsx-S11-Unnamed_444
Genes (15): NDUFC1 OST4 PET100 NDUFB8 COX7B COA3 SLIRP LGALS1 ATOX1 SEC61G NDUFA1 NDUFS5 TMEM258 COPS9 APRT

Column: 41467_2024_52826_MOESM4_ESM.xlsx-S11-Unnamed_445
Genes (13): MYADM CCL2 CDKN1A TNFAIP3 IER3 NAMPT FOSL2 CXCL2 PLAUR TRIB1 PIM1 ANXA1 KDM6B

Column: 41467_2024_52826_MOESM4_ESM.xlsx-S11-Unnamed_446; 41467_2024_52826_MOESM4_ESM.xlsx-S11-Unnamed_647
Genes (6): S100A9 CXCL2 LCN2 C3 SLPI CTSC

Column: 41467_2024_52826_MOESM4_ESM.xlsx-S11-Unnamed_448
Genes (9): IFITM3 ID1 ZFP36 RASSF4 VIM RAMP1 CST3 ITM2C GATM

Column: 41467_2024_52826_MOESM4_ESM.xlsx-S11-Unnamed_453
Genes (6): S100A9 NAPSA NPC2 C3 SLPI HOPX

Column: 41467_2024_52826_MOESM4_ESM.xlsx-S11-Unnamed_455
Genes (6): S100A6 CSF2RB PRDX2 TMEM14C PLIN2 MPC2

Column: 41467_2024_52826_MOESM4_ESM.xlsx-S11-Unnamed_456
Genes (16): GSN PDLIM1 PKM VCL FERMT3 LGALS1 FCER1G LIMS1 CCND3 FYB1 RAP1B PLEK BIN2 TGFB1 PIM1 STOM

Column: 41467_2024_52826_MOESM4_ESM.xlsx-S11-Unnamed_457
Genes (13): ZFP36L2 MGST1 HOPX RAB32 BST2 PRTN3 CSF3R PLAC8 KLF6 SELL ITM2C CD44 FOS

Column: 41467_2024_52826_MOESM4_ESM.xlsx-S11-Unnamed_459
Genes (8): MPP1 ZEB2 PLEK PLIN2 NFE2 PDLIM1 SOD2 IL1B

Column: 41467_2024_52826_MOESM4_ESM.xlsx-S11-Unnamed_461
Genes (12): GLUL ANXA1 IER2 S100A6 LGALS1 CEBPB ID1 EMP3 VCAN KLF4 TGFBI FKBP5

Column: 41467_2024_52826_MOESM4_ESM.xlsx-S11-Unnamed_462
Genes (9): PLAUR SLPI LDLR S100A4 ANXA1 LCN2 ISG15 CEACAM1 SLC16A3

Column: 41467_2024_52826_MOESM4_ESM.xlsx-S11-Unnamed_463
Genes (5): EIF3A PNISR RRBP1 CEP350 FNDC3B

Column: 41467_2024_52826_MOESM4_ESM.xlsx-S11-Unnamed_465
Genes (6): KLF10 BTG2 JUNB IRF1 IER2 ID2

Column: 41467_2024_52826_MOESM4_ESM.xlsx-S11-Unnamed_473
Genes (11): TAGLN2 ANXA1 LGALS1 ANXA2 TMSB4X MYL12A VIM RHOC SH3BGRL3 EMP3 S100A10

Column: 41467_2024_52826_MOESM4_ESM.xlsx-S11-Unnamed_476
Genes (8): CALM2 SELENOP CTSD LGALS1 S100A10 ANXA1 CD9 ARPC1B

Column: 41467_2024_52826_MOESM4_ESM.xlsx-S11-Unnamed_487
Genes (12): TMSB4X TPM4 DAD1 CCND3 VASP CD9 PIM1 RAP1B PLEK FCER1G LGALS1 FYB1

Column: 41467_2024_52826_MOESM4_ESM.xlsx-S11-Unnamed_495
Genes (28): NFKBIZ JUN SAT1 GADD45B DUSP1 TRIB1 HES1 NR4A1 NFKBIA CDKN1A JUNB KLF6 IRF1 MCL1 KLF4 KLF10 IER2 SOCS3 FOSB PPP1R15A PMAIP1 HSPA1A ZFP36 ATF3 BTG2 ID2 CCNL1 FOS

Column: 41467_2024_52826_MOESM4_ESM.xlsx-S11-Unnamed_497
Genes (9): ATF3 CEBPB CEBPG XBP1 NUPR1 PPP1R15A WARS1 SQSTM1 GADD45B

Column: 41467_2024_52826_MOESM4_ESM.xlsx-S11-Unnamed_500
Genes (11): LAMP2 ATP6AP1 PSAP ITM2B GGH LAMP1 APP GRN CTSA LAPTM4A APLP2

Column: 41467_2024_52826_MOESM4_ESM.xlsx-S11-Unnamed_503
Genes (8): PLAUR TGFBI TGM2 CDKN1A ITGAV FLNA ITGB1 EMP3

Column: 41467_2024_52826_MOESM4_ESM.xlsx-S11-Unnamed_504
Genes (8): KLF6 FLNA S100A6 MYADM EMP3 ANXA2 LGALS3 S100A4

Column: 41467_2024_52826_MOESM4_ESM.xlsx-S11-Unnamed_506
Genes (5): NAMPT CD44 CAMK2D ANXA2 ZYX

Column: 41467_2024_52826_MOESM4_ESM.xlsx-S11-Unnamed_507
Genes (7): STAT1 IFITM3 GBP2 TAP1 WARS1 PARP14 SOD2

Column: 41467_2024_52826_MOESM4_ESM.xlsx-S11-Unnamed_508
Genes (6): IFITM2 SELENOP IFITM3 ARPC1B C3 CD9

Column: 41467_2024_52826_MOESM4_ESM.xlsx-S11-Unnamed_512
Genes (10): DUSP5 CDKN1A MYADM PLAUR TNFAIP3 TRIB1 NAMPT PIM1 FOSL2 KDM6B

Column: 41467_2024_52826_MOESM4_ESM.xlsx-S11-Unnamed_515
Genes (8): IFITM3 CST3 ITM2C CD9 RASSF4 APOE ZFP36 PLTP

Column: 41467_2024_52826_MOESM4_ESM.xlsx-S11-Unnamed_521
Genes (5): MBP SNX10 APOE LGALS3 ASAH1

Column: 41467_2024_52826_MOESM4_ESM.xlsx-S11-Unnamed_522
Genes (7): PLIN2 CD36 TMEM14C FCGRT APOE CSF2RB S100A6

Column: 41467_2024_52826_MOESM4_ESM.xlsx-S11-Unnamed_523
Genes (10): TGFB1 FYB1 RAP1B BIN2 FCER1G CD9 PLEK CCND3 PIM1 CD36

Column: 41467_2024_52826_MOESM4_ESM.xlsx-S11-Unnamed_524
Genes (9): ITM2C CD44 KLF6 PLAC8 SRGN MGST1 RAB32 ZFP36L2 FOS

Column: 41467_2024_52826_MOESM4_ESM.xlsx-S11-Unnamed_526
Genes (8): SOD2 PLIN2 CD82 PLEK IL1B MPP1 NFE2 ZEB2

Column: 41467_2024_52826_MOESM4_ESM.xlsx-S11-Unnamed_527
Genes (7): IER2 KLF4 TGFBI S100A6 ZBTB16 EMP3 CEBPB
